Paper: PMC10256163
Source: Rummagene, which extracts columns of genes from supplementary tables. Genes are given as human symbols even where the study used another organism, and not in the table's order.

Column: sciadv.ade1155_sm.pdf-36-Protein_name
Caption: Figs. S1 to S7Tables S1 and S2  Click here for additional data file
Genes (19): HNRNPU, IFIT1, DDX47, LDHA, LDHB, EGFR, PDXK, TRIM21, UMPS, KRAS, MAPK1, LMO7, HNRNPF, LIMCH1, NACA, HNRNPH1, HNRNPA1, LIMA1, LACTB

Column: sciadv.ade1155_sm.pdf-37-VDAC1
Caption: Figs. S1 to S7Tables S1 and S2  Click here for additional data file
Genes (22): DDX1, SMC3, ULBP2, IFI16, CDK2, TBK1, DDX24, PGAM5, PNN, CDK1, YES1, CAP1, ILF3, VDAC3, SRRT, DDX50, PTPA, CDK9, PPP1R12A, SMC1A, CD109, SRRM1

Column: sciadv.ade1155_sm.pdf-38-GRP78
Caption: Figs. S1 to S7Tables S1 and S2  Click here for additional data file
Genes (16): IGF2BP1, NPM1, CAPNS1, EXOSC6, CD59, MYH11, GPRC5A, SRSF3, ABCG2, BTF3, FLOT2, LRRC59, EFHD2, MYO5A, SRSF1, PES1
